Paper: PMC3766266 (part 98 of 105)
Gene lists read by software from the paper's tables and supplementary files (Rummagene). Names were converted to human gene symbols, whatever the organism studied; row order is not kept.

Column: 1476-4598-12-70-S6.xlsx-c2_all_v3_1_symbols_7ARACNE_FAe-Unnamed_730
Genes (67): ABCB10, AFDN, AKR1A1, ATP13A4, BAIAP2, BLZF1, C7, CCL3L1, CEMIP2, CFL2, CHCHD2, CLDN12, COL26A1, CXCL11, DBR1, DDX41, ECD, ERG, ERRFI1, EXOC8, FAM117A, FAM162B, FAM174B, FGD5, FOXA2, FZD2, GALNT18, GBP2, GFOD1, GJD3, GK, GOLGA3, GRIN2C, GRSF1, KCNK12, LYPD3, MAPKAP1, MED4, MMS22L, MPST, MRS2, NIPSNAP1, NUP54, OR5AC2, PRELID3B, PSMA5, PTBP3, PTPN6, PTPRU, RAB4A, RAD51, RBFOX2, RPAIN, SF1, SMYD3, SNRNP40, SWAP70, TMEM38B, TMEM79, TRAF3, TRAF6, TSLIG2, UAP1L1, WNT11, ZDHHC3, ZNF789, ZNF790

Column: 1476-4598-12-70-S6.xlsx-c2_all_v3_1_symbols_7ARACNE_FAe-Unnamed_731
Genes (67): ABCB10, APC, ARHGAP1, ASAH1, BAG2, BCL2, CFAP68, CLEC11A, CLSTN2, CLTB, CNPY3, CXCL5, DOCK9, DYNLT1, EBPL, ENOPH1, EXOC6, EXOSC8, FADS6, FAM110C, FOXJ2, GCSH, GDF11, GJA5, GPN3, HERPUD2, HEXIM1, HMX2, HNRNPAB, HOXA3, IMP3, LARP7, LCN10, LNPK, LPCAT2, LSM14A, MGLL, MID1IP1, NASP, NENF, OR4F17, PCMT1, PDCL, PLSCR4, POLR2H, PPM1E, PPP1R16A, PTGIR, PTOV1, RBSN, SAP30, SFXN1, SHISAL2A, SLC38A2, SNTB2, SORCS2, SPART, SYPL1, TMEM259, TMEM268, TTK, TYMS, UBE2M, USH1G, YTHDF3, YWHAB, ZNF385A

Column: 1476-4598-12-70-S6.xlsx-c2_all_v3_1_symbols_7ARACNE_FAe-Unnamed_732
Genes (67): ABR, ACADVL, ADGRG6, APBA2, ATAD3B, ATG14, BASP1, CHCHD7, CHMP6, COA3, CYTH2, DCAF11, DCAF5, DCTD, DLC1, ECI2, EMG1, FHL2, FLVCR2, FRMPD1, GPR152, GPR68, GRK3, GSS, H6PD, HID1, HIF1AN, HMGB1, HOMER3, HS3ST3A1, HSPA8, IFI44, KANK1, KCNIP3, LMO1, MINPP1, MRPL57, MT1E, NF1, NFE2L1, OAZ1, ODF2L, PECAM1, PLP1, POGK, PRMT5, PTPRS, PXK, RGS10, RIN2, RPA3, SEMA4F, SETD4, SLC35B1, SLC66A3, SMS, SYNGAP1, TAGAP, TCP11, TGFB2, TMEM163, TRAPPC10, TRPV4, TYROBP, UBE2B, VOPP1, XCL1

Column: 1476-4598-12-70-S6.xlsx-c2_all_v3_1_symbols_7ARACNE_FAe-Unnamed_733
Genes (64): AK1, AKT2, AMDHD1, ANG, AP1M1, ARID5B, BTAF1, CARHSP1, CDH3, CDO1, CHD7, CLP1, CX3CL1, CYB5A, DMAC2L, DTYMK, DUSP6, EIF4ENIF1, FASN, GALK1, GARRE1, GNG10, GPX3, GSTT1, HBP1, HDAC2, KANK3, KIAA0513, KLHDC3, KYAT1, LDHB, MRPL13, MSH3, NOL4L, OR4K15, PARVA, PDK2, PHF3, PLPP2, PPM1B, PRELID3A, PRELP, PRSS12, PSMC2, PTGES3, PTP4A2, RAB23, RBM15B, RBMXL1, SLC17A9, SNRPA1, SRD5A1, SYF2, SYNGR2, TCF4, TIPRL, TPCN2, TSLP, TTC7A, TUBA1B, UBE2H, UXS1, VDR, VSIG2

Column: 1476-4598-12-70-S6.xlsx-c2_all_v3_1_symbols_7ARACNE_FAe-Unnamed_734
Genes (66): ACP6, ACSF2, ANG, ARIH2, ARPP19, BCAP31, BEND3, BMPR1A, BOLA1, C3orf52, C8A, CALR, CCDC7, CELF6, CHRD, CRTAM, CUL7, CXCL12, CXCR4, CYTH2, DHCR7, EBF1, FLRT2, FOXJ1, GAK, H2AX, HDAC6, IL6ST, ISL1, MDH2, MESD, MMACHC, MTFR1, MTIF3, NBAS, NPAS1, NUDCD1, NUDT16, OCLN, OLIG3, OR8J3, PAFAH1B2, PARP12, PARP8, PDE4DIP, PDK1, PON2, PSMC2, PTDSS1, PTPN12, RAB2A, RBM12, RFX3, RGS22, SOAT1, SPRED2, TARDBP, TMEM208, TMEM209, TMEM80, TRIM3, UBXN7, ULK1, UTP23, ZNHIT2, ZSWIM3

Column: 1476-4598-12-70-S6.xlsx-c2_all_v3_1_symbols_7ARACNE_FAe-Unnamed_735
Genes (67): ABCC8, ADISSP, AGTR1, ANXA9, AP3B1, AP3S2, ATRNL1, C1QB, CD164, CD53, CEBPZ, CFAP263, CHCHD10, COL4A1, COPA, CSTF3, CTBP2, CTBS, CYRIA, DNAH1, ELOVL1, EPN3, F2R, FANCA, FEZ1, FLOT1, GALT, H2AZ2, HMGCS1, HSPA1A, HSPA1L, IFT88, LGALSL, MAPK8IP2, MFSD12, MIER1, MYO1C, NCBP1, NPFFR1, OR51G2, PDIA6, PODNL1, POLI, PPIH, PRKCA, PRR13, PRR5L, PSMD10, PTGR2, PTPN3, RBFOX3, RGS14, RNASE3, RPS19, RRP1B, RRS1, SDHA, SEC14L2, SPAG9, SPTLC2, STARD5, TIMM8B, TMEM132A, TSPAN6, TXNDC5, UHRF1, VPS72

Column: 1476-4598-12-70-S6.xlsx-c2_all_v3_1_symbols_7ARACNE_FAe-Unnamed_736
Genes (64): ACADL, ACVR2B, AMZ2, ARPC3, BCOR, BICC1, BORCS7, CBX8, CCNA2, CEBPG, CEP97, CITED4, CLEC1A, CRYZ, CXCR5, DARS2, DENND6A, DKKL1, DPEP3, ELK3, GANC, GNL1, GPAA1, GTPBP1, GTPBP10, IFRD2, KXD1, LCA5, METTL26, MYOF, MZT2B, NDN, NEMF, NPY5R, NTHL1, OR51E2, PCNP, PGRMC1, PLLP, PNO1, PRPSAP2, PXMP2, RAB13, RAB43, RAI14, RAPGEF1, RGS3, RNF220, RRP1B, SCPEP1, SLC33A2, SOCS6, SOS2, TAF10, TMEM259, TRIB2, UPF1, UQCRC2, UTRN, VOPP1, WBP1L, WDR26, ZNF671, ZNG1A

Column: 1476-4598-12-70-S6.xlsx-c2_all_v3_1_symbols_7ARACNE_FAe-Unnamed_737
Genes (65): ACADL, ANP32A, AOPEP, ARHGEF16, ATPAF1, BPIFA2, BPNT2, C6orf120, C8orf33, CABCOCO1, CENPL, CFAP68, CH25H, CPNE8, CYB561A3, DIDO1, DPM1, EMX2, ENPP2, FIG4, FLNC, FMN2, GLI2, H2AJ, HMBS, HNRNPA1, HSPD1, IARS1, IGFBP3, KATNIP, MAN2A1, MELK, MFAP1, MUC3A, MYO1B, NDUFB2, NEFL, NSUN4, OASL, OR4P4, OSGEP, PCDH18, PDE6D, PRIM1, PRR14, PSMD6, PVALB, REPIN1, RGS18, RPS6, RTP4, SERAC1, SH2D5, SLC25A36, SLC35D1, SMG8, SMIM7, SPAG1, SYNGR2, TBC1D15, UBA52, URM1, ZEB2, ZNF22, ZNF395

Column: 1476-4598-12-70-S6.xlsx-c2_all_v3_1_symbols_7ARACNE_FAe-Unnamed_738
Genes (62): ABHD5, ABR, ARL4A, ATRAID, BAG2, BBLN, CCDC28B, CCSER2, CDT1, COA6, CREG1, DAAM1, DHX16, DNAJC7, EXO5, EXPH5, FIGLA, HID1, HILPDA, IFT46, ITSN1, KLF4, LBX1, LRP8, LTC4S, MBD5, MDM4, MFAP1, MICAL2, MMRN2, MRPL40, NFS1, NPRL2, OR4C15, PHTF2, PNOC, PPM1A, PPP1R12B, PPP1R8, PSMD3, PUDP, RAPGEF6, RASL11A, RBBP9, RIN1, SELENOI, SIGMAR1, SORCS3, SQSTM1, SYNPO, TCP11L2, TIMM23, TMEM165, TMEM45B, TTC13, TYW3, WNT10A, WWOX, XRN2, YPEL2, ZCCHC9, ZMYM4

Column: 1476-4598-12-70-S6.xlsx-c2_all_v3_1_symbols_7ARACNE_FAe-Unnamed_739
Genes (64): AP3M2, ARHGAP11A, ARNT, ATP6V1A, C11orf52, CD55, CD99, CDC25A, DNMT3A, DRAM1, DUS4L, DYNC1I2, EFEMP1, EIF1, EPHX2, FAM76A, FAT1, FGFR1OP2, GCNT1, GLYAT, GRIN2D, H2BC21, HES2, HS3ST1, KAT2B, LCLAT1, METTL23, MITF, MRPL3, MRPS34, NOC3L, NPRL2, ODAD3, OR2V2, OR4A5, P4HA2, PDE6G, PDK1, PHYHIPL, PITX1, PLCE1, POFUT2, PPM1D, PRKAR1A, PXN, RFC3, RFK, SAMD4B, SCD, SERP1, SGPP1, SH3BP2, SHH, SLC4A1, SS18, TDRD7, TIMM23, TMEM140, TRMT10C, VTI1A, WIF1, ZAR1, ZFYVE26, ZNF22

Column: 1476-4598-12-70-S6.xlsx-c2_all_v3_1_symbols_7ARACNE_FAe-Unnamed_740
Genes (66): ADORA2B, ADRB3, ARHGAP20, ARHGAP27, ATF4, BEX2, CDCA4, CES1, CNN3, COX7B, CPSF1, CRABP1, DDX5, DRAM1, E2F8, ENTPD2, FAM174A, FRAT1, GATAD1, GPD2, HARS1, HMOX2, HNRNPC, HSPA13, INPP5E, IRX4, KLHL8, KPNA6, MCAM, MPP2, MRC2, NOL10, NOTUM, ONECUT1, OR4A16, P2RY12, PARD6G, PC, PCBP1, PCMT1, PMF1, POC1A, PPP2R1B, PSMC6, RBM12, RGS20, SCAF8, SLC9A8, SPRYD7, TAB2, TGFB2, TMED10, TRAK2, TRIM7, TRPA1, TUT7, TVP23B, UBA1, UQCRB, UQCRC2, USP20, WDR54, WFS1, ZNF211, ZNF736, ZSCAN16

Column: 1476-4598-12-70-S6.xlsx-c2_all_v3_1_symbols_7ARACNE_FAe-Unnamed_741
Genes (65): ABLIM1, ACOT13, ACOX1, AOX1, BMAL2, CACNB3, CAMK2D, CD200, CDK9, CEP55, CFAP107, CHERP, CLU, CRYZ, CTSH, DENND5A, DEPDC7, DHFR, DKC1, DNAAF10, EED, EN1, FKBP2, GSTA4, HDAC11, HECTD1, HECTD3, HNRNPCL1, ITGB2, ITGB3BP, KCNC4, KIF14, LOX, LURAP1L, MCAT, MFAP1, MID1IP1, MORC4, MRPL9, MYO1G, MYOF, NAXE, NCK2, NME2, OR4A15, PEX2, PLEKHG2, PRDX3, PRUNE1, PTHLH, PTPN13, RAD23A, RNF111, RPL36, SCAF4, SELENOT, SHANK2, SLC35F6, STXBP1, TANC2, TMEM140, TOMM40, TRAPPC6A, UBA7, ZNF750

Column: 1476-4598-12-70-S6.xlsx-c2_all_v3_1_symbols_7ARACNE_FAe-Unnamed_742
Genes (64): AGL, APCDD1, AQR, ATP2C2, C3orf70, CACNG4, CALM1, CCDC87, CCM2L, CCPG1, CCS, CD3G, CIAO1, CSNK1A1, CTRL, DEAF1, EEF1E1, EMILIN2, ENO1, EXTL2, FOXA3, GDI1, GTF3C1, IGFBP3, IL15, IL20, INVS, IRF6, ISL2, ITPKA, KIF5B, MARK4, MBNL1, MECR, MOB1A, MRPL22, MYCL, NEBL, NQO2, NR2C2AP, OR10W1, PINX1, PPP2R2B, PTK2B, PTP4A1, RASSF5, RBM25, RRM2, S100A8, SCFD2, SHB, SLC7A1, SNX5, SRSF8, STK32B, TMEM132D, TROAP, TSPO2, TTK, TUBA4B, UBE2A, ZBTB22, ZNF250, ZNF277

Column: 1476-4598-12-70-S6.xlsx-c2_all_v3_1_symbols_7ARACNE_FAe-Unnamed_743
Genes (64): ACP2, AMPD2, ANKRD35, ANTXR1, ATP2A1, B3GALNT1, BCL2A1, BUB1, CALB1, CARHSP1, CCN2, CD55, CDK16, CNTD1, CYP2J2, DESI2, DHX35, DLX5, DSG4, DYNLRB1, FASTKD4, FFAR2, FOXM1, GABRB2, GPR85, HAO2, HCFC2, ICAM2, INTS12, LUC7L, MAB21L4, MAP2K6, MEGF8, MGA, MRPL41, MT1X, NHS, NXT1, OR2AE1, ORMDL2, PDE4D, PLAT, PRR9, PYCARD, RAB20, RBM5, RECQL4, RNF38, ROCK1, SCN9A, SETD3, SLC38A7, SUMO2, TESK2, TRA2B, TRAK1, TRIM25, VRK1, VSTM2B, WASHC5, XPO1, YARS2, ZFYVE1, ZNF681

Column: 1476-4598-12-70-S6.xlsx-c2_all_v3_1_symbols_7ARACNE_FAe-Unnamed_744
Genes (64): ABCF2, ACY1, ADCY9, ANXA1, ATF1, BARHL1, C8B, CDK17, CDKN1C, CDR2L, CNIH4, COX8A, CROT, CSTF3, DIP2B, DPT, ELOVL2, FLAD1, FLNA, FUT1, FYB1, GARRE1, GFPT2, GFRA1, GPR108, GTF2H3, H3-3B, HAUS3, HIPK2, IGFBP1, KLHL18, KRT13, MALT1, MED15, MEGF10, MRPL51, NCBP2, NNAT, NOP56, NOTCH1, NSUN4, OR4F16, PARG, PLCB1, PLOD2, PPARA, PYCR1, RAB15, RABEP1, RBM15B, RBM7, RPL37, RPL4, SF3A1, SMC1A, SNRPD3, STAM, TBC1D16, TBC1D24, TMBIM1, TSKU, WASF3, ZNF146, ZWINT

Column: 1476-4598-12-70-S6.xlsx-c2_all_v3_1_symbols_7ARACNE_FAe-Unnamed_745
Genes (63): ABCC4, ABL2, ALDH2, AP2B1, ASNS, BAZ2B, BMERB1, CAMSAP1, CLN5, COPG1, CREG1, DHRS3, EDNRA, EGR2, ELF3, FKBP4, FOXJ1, GPR150, GRID1, GSDME, H2AZ1, HOOK3, HSPA2, ITPKA, KCTD2, LGMN, MAP3K4, MARK2, NCK1, NOCT, NOP53, NUDT21, NUP205, OR6N2, PAQR4, PDLIM4, PLAGL2, PLXNA2, PPP1CB, PSAPL1, PSG9, PUDP, PUS7, PXYLP1, RBBP6, REEP5, RSRP1, SERPINH1, SLC25A28, SLC5A6, SNAP23, SOX3, STT3A, STX16, TCOF1, THOC2, TIMM10, TLCD1, TNFRSF11A, UBASH3B, UBE2B, USP18, ZNF536

Column: 1476-4598-12-70-S6.xlsx-c2_all_v3_1_symbols_7ARACNE_FAe-Unnamed_746
Genes (63): ACER2, ADAM33, AKAP5, ANXA3, ARMC7, ARRDC3, BCL7B, BORCS7, CDH7, CLSPN, CSRNP2, CTSA, DBP, DHFR, DHRS3, DTL, EIF1B, EN1, EN2, EPHX1, GGTA1, GMFG, GPATCH3, GRK5, GSS, HLA-DQA1, HMGA2, IFNG, JRK, KITLG, LAMP5, LGR5, LIF, LZTFL1, MBNL2, MCM6, MMP12, MTPN, NDUFB5, NFKBIE, NIBAN1, NPC2, NUSAP1, OGFRL1, OR6K2, PDK1, PEMT, PHF1, PITPNC1, PKLR, PLEKHA4, PPP2R1A, PRKAR2B, PRRC2C, PTCD3, RIN3, RPS8, SLC39A11, SNX4, SYNCRIP, TPI1, UBE2D1, XG

Column: 1476-4598-12-70-S6.xlsx-c2_all_v3_1_symbols_7ARACNE_FAe-Unnamed_747
Genes (63): ABHD6, AJAP1, ALDH18A1, AP3S1, ARHGEF2, ATP6V1C1, CDC20, CLPB, CREBL2, CRIPT, CSTF2T, CTPS1, CTSK, FBXL2, FCHO1, FLNC, GNAZ, GORAB, GPSM1, GTF3C6, H4C3, HELLS, HPS1, ICAM5, ITM2C, KDM5B, LDHC, LGALS9, LLGL2, LPCAT1, MCM5, MSANTD3, MTMR2, NAIF1, NAPRT, NEK2, NEURL3, NKAIN2, OR2G3, PAQR9, PCBP1, POLR1D, PPP1R12A, PTGER4, RPS23, SAE1, SCO1, SEC23B, SINHCAF, SKP2, SMARCB1, SOWAHC, SP100, STK39, TBXA2R, THBD, TMEM40, TRMU, TRPS1, TSPAN14, UBE2D2, XPNPEP1, ZMYND12

Column: 1476-4598-12-70-S6.xlsx-c2_all_v3_1_symbols_7ARACNE_FAe-Unnamed_748
Genes (65): ABCC6, AIMP1, ARIH1, ATXN3, CAMK2G, CAPN5, CCSER1, CCT4, CFAP45, CLEC4D, COPE, CREB5, CRHBP, DECR1, DGKG, ERO1A, FAM169A, FAM222B, FASLG, FKBP7, GPR183, GPR20, HEATR5A, ITGA2B, KCTD3, KIF20B, KLHL15, LCA5, LNPEP, LRRC58, LYZ, MAF, MED12, MLKL, MSMB, NNAT, OR2G2, PDHB, PERP, PI4K2B, PLAGL2, PPCS, PRKCI, PROCR, RABGGTB, RIPOR1, RNASE3, RPS3, RPS5, SALL3, SERF1B, SLC2A3, SLC2A5, SMIM5, SNRPF, SNTB1, SSBP3, TAF2, TANK, TMPO, TMX1, TUBG1, UBE2D3, UTP25, WDR36

Column: 1476-4598-12-70-S6.xlsx-c2_all_v3_1_symbols_7ARACNE_FAe-Unnamed_749
Genes (63): ADGRA2, AKAP1, ARID5A, ATP6V1C1, ATP6V1F, BCL2L11, BTG3, CDC25A, CDCA3, CHEK2, CHRM4, CIAO1, COPS8, CTH, CUX1, CXorf38, DDX46, DHFR, DNAAF11, DUSP11, ELP2, ERCC5, ESX1, ETNK2, GATA3, GMDS, HAUS4, ILF2, IRF6, KIF2C, KITLG, KPNA2, LATS2, LGR5, LTBP2, MAX, MDFI, MTNR1B, MUC17, NGEF, NIN, NUP62, OR2C3, PACSIN2, RELN, RNF213, RPL17, RRP1, SERPINB7, SF3B5, SH2B3, SMO, SPECC1, STX4, TFAP2E, TIPARP, TMED10, TNKS2, TRAM1L1, TUSC3, UBE2E1, YIPF4, YKT6

Column: 1476-4598-12-70-S6.xlsx-c2_all_v3_1_symbols_7ARACNE_FAe-Unnamed_750
Genes (65): ADGRF4, ALG13, ANGPTL4, ANKRD10, APBB1IP, ARHGEF1, ATP2C1, BAIAP2, BPIFB6, BUB1, CAPN2, CD40, CMC1, CNIH1, CNKSR1, CNTNAP3, COL13A1, COX18, CR2, DOK7, DPP6, E2F8, EPB41L3, EXOSC3, GNG7, GNPDA1, GZMB, HMBS, HPS6, HS6ST1, HSD17B8, LDLRAD3, MAL, MED13L, MRTO4, MYCBP, NR2F1, OLAH, OR5V1, PGAM1, PLOD3, PLSCR1, RCAN3, RCBTB1, RFK, RHOA, RIF1, RIPOR3, RRAS2, SERGEF, SNRPD3, SOS1, SPTAN1, STK17A, TCERG1, TDRP, TIMM23, TNNC1, TXN2, UBE2E2, UNC13A, USB1, WNK1, ZNF202, ZWILCH

Column: 1476-4598-12-70-S6.xlsx-c2_all_v3_1_symbols_7ARACNE_FAe-Unnamed_751
Genes (63): AFDN, ANXA5, AOC2, BAMBI, BFAR, BUB3, C7orf25, CASK, CCNG2, CDK4, CLASP2, COL4A6, CREBBP, CSTF3, DHX15, DLX4, DPH6, DPP6, DTX3, DTYMK, EDN1, ELK4, FAM216A, GALNT2, GPR107, GSTA2, HCK, HP1BP3, HTRA2, KEAP1, KLHL6, MCM5, METRNL, NFIL3, NPC2, OR2B2, OTOP3, PARK7, PCK1, PIEZO2, PLG, PPDPF, PRNP, PSMD7, PTAR1, RBX1, RMDN1, SEC62, SECISBP2L, SERTAD3, SLITRK5, SNAPC3, SOD2, SOS2, SOWAHA, SRXN1, SYNE2, THUMPD2, TTC14, UBE2G1, UBL3, UBL4A, UBR7

Column: 1476-4598-12-70-S6.xlsx-c2_all_v3_1_symbols_7ARACNE_FAe-Unnamed_752
Genes (63): AGPAT3, ARHGEF10, ATP6V1G1, BFAR, CCDC69, CD47, CD68, CDC6, CHCHD4, COL4A4, COPS7B, DCLK1, DLG5, DNAJB2, ELP1, ESAM, EXOSC5, FADS2, FEM1B, FGF8, FHL1, GRM1, HCLS1, HECTD4, HSPA2, KCNJ10, LMBR1, LMNB1, MAPRE3, NDEL1, NEXMIF, NMI, NOC3L, NPC1, NSF, NUP88, OR2F1, PHLDA2, PKP4, PPIE, RDH11, RIC1, RPL5, S100A9, SCML4, SLC43A2, SOAT1, SPAG5, SST, STARD7, SURF6, TAAR8, TACC3, TBL3, TEC, TNFRSF1B, TUBB2A, UBE2G2, USP12, USP7, WDR4, YEATS2, ZNF185

Column: 1476-4598-12-70-S6.xlsx-c2_all_v3_1_symbols_7ARACNE_FAe-Unnamed_753
Genes (64): ABCB6, ACLY, ADD3, AP4B1, ARPP19, AXL, BMPR1B, CACHD1, CAND1, CARNMT1, CBX2, CCDC88C, CCNG1, CDC5L, CDK2AP2, CENPH, CHAC2, CHST1, CNRIP1, CSTB, CSTF2, CTSD, DLL4, DTYMK, EIF5A2, FXYD5, GALNT4, GLIPR1, GNAI1, GPRIN3, HNRNPH1, HOXD3, INO80C, LATS1, LHX2, LHX3, MAT2A, MN1, MTERF3, MTPN, NUP205, OR1A1, OR1J4, PDCD10, PERP, PEX14, PPP1R12A, RABGGTB, RGS6, RP2, SEMA4C, SLC15A3, SLC37A1, SMOX, SSTR1, TBCB, TIAM1, TLCD2, TMA16, TNFRSF17, UBE2H, ZC3HAV1, ZNF816, ZNRD2

Column: 1476-4598-12-70-S6.xlsx-c2_all_v3_1_symbols_7ARACNE_FAe-Unnamed_754
Genes (61): ABI3, AQP9, ARFRP1, ARHGEF28, C8G, CHD7, CLASP2, CLEC14A, CLIC5, COCH, EIF3A, EIF4E3, EXOC1, EXOG, FN1, FOXK2, GIPC2, GOPC, GUSB, INPP5K, IPMK, IPO8, ISG20L2, MINK1, MRPL18, MRPL20, MTHFD2L, MYC, MYRF, NDST2, NXPH4, OR1D4, PAWR, PDCD6IP, PDHB, PISD, PODXL, PRICKLE2, PRPF18, PTGER2, PUM2, PURA, RALY, RBFA, SCIMP, SEH1L, SERTAD2, SFMBT1, SLC18A2, SLC30A10, SOX2, SPART, SSTR2, STK11IP, TFB2M, TOR2A, TRMT61B, UBA6, VCF1, YARS1, ZC3H15

Column: 1476-4598-12-70-S6.xlsx-c2_all_v3_1_symbols_7ARACNE_FAe-Unnamed_755
Genes (64): ABCG1, ANO1, ARHGAP29, ATP5PB, ATXN7, BAK1, BMP8A, BMPR2, BRI3, CARNMT1, CBX5, CDK11A, CDK18, CDT1, CEACAM5, CEL, CELF4, CLEC7A, CNOT8, CNOT9, CREB3, CRIM1, CYSLTR1, DDIAS, DHCR7, DHX9, GPT, HRAS, HSPA9, INPP5D, JUNB, KCTD20, KPNB1, LTBR, MAEA, MAN2A2, MAP2K1, MMGT1, NAT10, NCAPG2, NTNG2, OR1D5, OR6K3, PCSK7, PDE6A, PDHA1, PECAM1, PLCL2, PPP1R15A, PRKCQ, PRKD2, PRORP, PURG, RAB40B, RARA, SAT2, SEC24C, SNRNP35, SSTR3, TSPYL2, UBE2L3, WDR3, WDR45, ZNF365

Column: 1476-4598-12-70-S6.xlsx-c2_all_v3_1_symbols_7ARACNE_FAe-Unnamed_756
Genes (61): ACTB, ACVR2A, ARL5C, ATL2, BCAR1, BLM, BTD, BTF3, CBFA2T3, CDK9, CHKB, CISH, CLSTN1, CYTH1, CYTIP, DDX10, DGCR6L, DOP1A, EGR1, ESF1, FRMD5, GCNT7, HHEX, HOMER1, HOXB6, HOXB9, HSPA9, IL40, ITSN2, L2HGDH, MADD, MASP2, MATR3, MEIS2, MRO, MT1F, NAP1L4, NDUFB3, NGB, NGF, OAS2, OR1E1, PDCL, PIK3CA, PPP1R16A, RBM15B, RTRAF, SKA1, SLC12A2, SNX5, SSBP1, SSTR4, STK40, TFCP2L1, TPP1, TRPV1, UBE2N, UPRT, ZNF22, ZNF222, ZNF398

Column: 1476-4598-12-70-S6.xlsx-c2_all_v3_1_symbols_7ARACNE_FAe-Unnamed_757
Genes (64): A4GALT, ABCC4, ABCG8, ACSL4, ADAMTS5, APOL2, ASS1, BBIP1, BDNF, CADM1, CDKN1B, CFAP410, CLPX, CPSF3, CST9, CTPS1, CXCL16, CYTH1, DIMT1, DROSHA, EFTUD2, ESRRA, EXPH5, FAM169A, FAM76A, FANCL, FDX1, HLA-E, HLF, IRF8, KCNC4, KCNK13, LIN7A, LIN9, LSS, MAP1LC3B, MC4R, MLLT3, MRPL49, NAA20, NME4, NVL, OR1E2, OR7G2, PEBP1, PIAS3, PPT1, PTPN21, RAD23B, RHPN2, RPL23, RPS5, SKIL, SLC13A5, SPSB4, SSTR5, TBCA, TENT5C, TNRC6C, TSLIG1, UBE2V2, ZNF2, ZNF24, ZNF660

Column: 1476-4598-12-70-S6.xlsx-c2_all_v3_1_symbols_7ARACNE_FAe-Unnamed_758
Genes (62): ABAT, ABCB10, AKT1S1, ANKRD22, ARL2BP, BACH1, BHMT2, BRS3, C17orf75, CALU, CDCP2, CEACAM4, DIMT1, DNER, EIF1, FGF22, FGF5, FHIP1B, FKBP3, FOXRED1, GABARAP, GPBP1L1, GPKOW, GSPT1, H2AX, HIGD1A, HOXD13, INSM2, LMAN2, LSM5, MEP1A, MID2, MYL12B, NEK1, NOC2L, NOP9, OR1G1, PIGQ, PKD1, PLAA, PPM1D, RAB8B, RNF13, RRM2, SETD5, SH3TC1, SKA2, SLC44A2, SMC4, TDG, TEC, TMEM60, TP63, TWIST1, UBE3A, USP44, VPS54, YEATS4, ZBTB4, ZBTB45, ZFP91, ZNF692

Column: 1476-4598-12-70-S6.xlsx-c2_all_v3_1_symbols_7ARACNE_FAe-Unnamed_759
Genes (63): AGPS, AHCTF1, AKIRIN1, AP1S2, ATG4A, ATG9B, ATP6V1A, AZU1, BRD8, CCN2, CEMIP, CLDN7, COMMD7, DGUOK, DLGAP5, EXOC8, FAM50A, FAU, FEZ1, FHL2, GNG12, GNPAT, GTPBP2, HPGD, ICAM3, KIF11, KLF14, LETMD1, MALSU1, MAP3K20, MAP3K3, MARVELD2, MS4A7, NCAM1, NCEH1, OR3A3, OSBPL9, PARP10, PATZ1, POLR2H, PRAME, PSME1, RABGAP1L, RABGEF1, RPL27A, RPS6KC1, S100A11, SKA3, SLC20A2, STK17A, SUMO1, TCEA1, TDG, TGFB1, TPT1, USP22, VANGL2, VSTM2L, WHRN, XCL2, YTHDF2, ZC3HAV1, ZFP36L2

Column: 1476-4598-12-70-S6.xlsx-c2_all_v3_1_symbols_7ARACNE_FAe-Unnamed_760
Genes (62): ADCY9, AGPAT4, ANGPTL7, ASPM, C9, CACYBP, CATSPER1, CLIC5, CYP1B1, DDR1, DNAJC19, DSE, ECT2, EFNA2, FAT1, FKBP1B, GALNT11, GATA3, GTF2I, H4C14, HECTD2, IFIT2, IGSF9B, IRAK1, KCNAB3, KIAA1191, LSS, MAP4K5, MRPL4, MT1G, MTOR, MUC5AC, MYBBP1A, NDUFA10, NLGN2, OBSCN, P2RX4, PGAP3, PPP2R1B, PROC, PRPF4, RAB11FIP1, RAPGEF5, RASA1, RNF144B, SAP30BP, SCAF4, SQLE, SREK1IP1, ST7L, STMN1, TAC1, TCHP, TEDC2, TES, TMEM11, TMEM135, TMEM64, TRAF2, TRPC1, TSG101, ZBTB4

Column: 1476-4598-12-70-S6.xlsx-c2_all_v3_1_symbols_7ARACNE_FAe-Unnamed_761
Genes (60): ABI1, ACVR1B, ADAT3, ALG5, ATAD2, BCL7B, CAVIN2, CBX1, CD2AP, CHEK1, CLASP2, CLMP, CNDP2, CPEB3, CPSF6, CYP7B1, DDOST, DDX27, DGKA, DHRS7B, DIRAS2, DPP4, DRAM2, DUSP16, ERO1A, FLNB, GCAT, HCLS1, IKBIP, IPO5, KCNJ12, KPNA4, MCEMP1, METTL25B, MRPS31, NANOS3, NCLN, NFIL3, NSUN3, NUP88, PEAR1, PGR, PLSCR1, PTBP3, PUDP, QRFPR, RAP1A, RFTN1, RUBCNL, SLC43A3, SMOX, SOX8, ST8SIA2, TACR2, TAPT1, TRIB1, TSPOAP1, UBN1, VASP, ZPR1

Column: 1476-4598-12-70-S6.xlsx-c2_all_v3_1_symbols_7ARACNE_FAe-Unnamed_762
Genes (61): ADA, ARHGDIA, ARID5B, CENPA, CKS1B, CRYBA2, CTTN, DEPDC7, DOCK8, DOT1L, DPH5, FOXL1, ID4, JAK2, KCNJ13, LEFTY2, LMO1, LPCAT3, MBD3, MMD, MYO18A, MYRIP, NEDD4, NKX2-1, OSBP, PAICS, PCGF2, POU4F2, PPP2CA, PPT2, PROK1, PRPS2, PRSS21, PTTG1IP, SAV1, SHISA6, SHTN1, SLC24A3, SLC31A1, SMAD5, SOCS5, SPDYE4, SRPK2, ST6GAL1, STK11IP, STT3B, TAC3, TMBIM1, TMPO, TRMT61A, TXNL1, UBA2, UBE2E2, UBE2W, VAV1, WTAP, YRDC, ZNF140, ZNF397, ZNF550, ZSCAN18

Column: 1476-4598-12-70-S6.xlsx-c2_all_v3_1_symbols_7ARACNE_FAe-Unnamed_763
Genes (62): AHNAK, ARAP2, ARHGAP19, ARL5B, ARPP19, BRIP1, BTBD19, CDX2, COL5A3, CRTC3, CSTA, DHX36, DYNLT4, EPRS1, ERCC4, FBXW10B, FMO5, GAD1, GALNT18, GCLC, GOLPH3, HSPA8, ICAM2, KCNJ16, KIAA1671, KMT5A, MAP2K2, MCHR2, MGLL, MRS2, MYCBPAP, NMU, NRG2, NRGN, PABPC3, PANX1, PGAM5, PIM3, PPA1, PTPN14, RCC1, RCSD1, RETN, RFX1, RNPC3, RPE, RPL39L, SLC1A4, SLTM, SPART, SRSF3, SS18L2, TACR1, TFAM, TFAP2C, TGFB3, TMEM184B, TRIM33, TXN, VCAM1, YAP1, ZNF142

Column: 1476-4598-12-70-S6.xlsx-c2_all_v3_1_symbols_7ARACNE_FAe-Unnamed_764
Genes (62): ACTA2, AIF1L, ARF4, C19orf38, C5, CAPN2, CASR, CCNI, CCNJ, CD63, CITED2, CLDN9, CPZ, DSN1, EIF3D, FETUB, FOXN3, GNAS, IMPA1, INPPL1, KIDINS220, KLK10, MAN1A2, MBNL1, MED13, MRPL24, MSRA, NCOA3, NCOR1, NTAN1, PDAP1, PDE10A, PDSS1, POLR1G, PRPSAP2, PSMA3, PSMB8, PSME3IP1, PXK, RETSAT, RIOX2, RNF169, SARM1, SAV1, SCNN1A, SHH, SP140, SPEN, STMN3, TACR3, TEKTIP1, TEX264, TEX30, TRHDE, TSPAN2, TTC21B, TUBB, UTP15, VAPA, VHL, ZCCHC12, ZNF624

Column: 1476-4598-12-70-S6.xlsx-c2_all_v3_1_symbols_7ARACNE_FAe-Unnamed_765
Genes (62): ACSM1, ADAMTS15, ADGRB2, AGBL3, ANXA7, ASXL1, ATOSA, BCAR1, BEST4, CCNI, CD200, CDC37, DESI2, DNAAF8, DNAJC2, DNM1L, ENTR1, FLCN, GALNT1, GIPC3, GMIP, GOLPH3L, GPM6B, GRIN1, HDC, HMGN1, HOXA4, IL4, IPO9, JARID2, KCNA3, KCND2, KISS1R, LPAR4, MAP3K12, MERTK, MMP25, MSX2, MYCT1, NDC80, NPTX2, NUP85, P4HA2, PPIL6, PRIMPOL, RBM28, RIMBP3B, SLC35F2, STK33, TACR3, TAFA2, TBXA2R, TGFBI, TNPO2, TRMT1, UGCG, VMA21, WAS, WDR44, ZDHHC18, ZNF207, ZSCAN16

Column: 1476-4598-12-70-S6.xlsx-c2_all_v3_1_symbols_7ARACNE_FAe-Unnamed_766
Genes (62): AHSA1, ANGPT1, APLP2, ASF1B, ATCAY, BIRC7, BTAF1, C1orf122, CARD19, CCR4, CDK2, DEGS1, ENTREP1, ETS1, FANCL, FBXL3, FLNB, GLUL, GMDS, GPATCH4, GPR65, HOXC8, INPP5F, KCNH8, KCNV1, KRTAP1-5, LDLRAD4, MYBL1, NCBP2, NIM1K, NRL, OSBPL9, PAFAH1B3, PARP1, PDS5B, POU2F2, PPP2R2A, PSAT1, RABGGTB, RCN1, RIC8A, RIPPLY3, RSAD2, SCAPER, SGPP1, SIDT1, SIGMAR1, SLC16A7, SLC1A2, SLC25A3, SLC30A7, SLC35G1, SMN1, SREBF1, SSBP1, STC2, TIAM1, TMEM204, YES1, ZBTB9, ZDHHC3, ZEB2

Column: 1476-4598-12-70-S6.xlsx-c2_all_v3_1_symbols_7ARACNE_FAe-Unnamed_767
Genes (60): ADGRB3, AHCYL2, AZIN1, C3, CCHCR1, CCR1, CDKN1C, CEMIP, CLU, CMTM7, COL4A1, DDIAS, ELP2, EPHB3, EXOSC4, GALR3, GFOD2, GFRA2, GGNBP2, GIMAP1, GRHL3, GTF3C2, H2AC6, IER3, IKZF1, IL13RA1, LYAR, MAPK14, MCUR1, MGST3, NDUFS6, NECAB1, NMRK2, OAS2, PIP4K2B, PMPCA, PMS1, POLD2, POLE, POP5, RAB6C, RPL31, SDAD1, SENP3, SH2B3, SLAIN2, SLC35B1, SPART, SPIN1, ST8SIA2, SYCP3, SYT12, TACC1, TDRD7, THBD, TMEM164, TOM1L2, UBAP2L, YIPF4, YWHAB

Column: 1476-4598-12-70-S6.xlsx-c2_all_v3_1_symbols_7ARACNE_FAe-Unnamed_768
Genes (62): ACKR3, ANAPC13, ASCL1, ATP2A2, ATP2A3, BAZ2A, BEAN1, BET1, C3AR1, CCDC91, CCDC92, CDIN1, CENPA, CIB2, CPTP, DDX60L, DNAI4, DPM1, ELP6, FAT1, FITM1, FUBP1, GKAP1, HAS3, HMBOX1, IKBKB, IPPK, ITGB1BP1, MEGF8, NONO, NPAS2, NT5E, OAS3, OGG1, OLIG2, OXNAD1, PECAM1, PER2, PHC3, PIAS2, PIK3R3, PLK4, PRSS53, PRUNE1, PTDSS1, RAF1, RFC4, RPL8, SEMA5B, SGCG, SLC1A1, SLC29A1, SLC47A2, SOX4, SPRR1B, SRFBP1, ST6GALNAC1, TTLL8, WDR90, YWHAZ, ZNF43, ZNF48

Column: 1476-4598-12-70-S6.xlsx-c2_all_v3_1_symbols_7ARACNE_FAe-Unnamed_769
Genes (63): ACOX1, AFF2, ALDH3A1, ANKK1, ARF4, ATG14, ATP1B2, BIRC2, BSDC1, CCNG1, CDK5R2, CIRSR, CKS2, CNN3, COPB2, CTSS, CWF19L2, CYFIP2, DAD1, DBR1, DGKE, DLAT, DZIP3, EIF4EBP2, EML1, EVA1A, GPR84, GTF2E1, IPO9, ISY1, KCNH1, KHSRP, KIF20A, KIT, MCM10, MFAP1, MPHOSPH8, NCAM2, NPM3, OXSR1, PA2G4, PHLDA3, PLEKHG2, POLA1, PRKDC, RAB6C, RB1, SLC4A2, SLK, SUB1, TAF9, TCERG1, THAP12, TP53INP2, TRH, TUBB4A, UBB, UBE2J1, UBR4, WDSUB1, ZAP70, ZCCHC2, ZDHHC11

Column: 1476-4598-12-70-S6.xlsx-c2_all_v3_1_symbols_7ARACNE_FAe-Unnamed_770
Genes (62): AAK1, ABCA5, ABCB7, ACTL6B, ADCY9, ADSS2, AMHR2, ANXA4, ARIH2, ATOH8, BORCS7, C1orf122, CALM2, CCDC43, CDC42SE1, CGA, DAPK1, DGKD, DNAJC21, DOCK2, DUT, EGR1, FMNL2, FOXO1, FOXP1, GFUS, GMDS, GOLGA1, GTF2IRD1, IGFBP4, ING5, ISG20L2, LSM4, MAP3K3, MBD3L2, MGAT2, NIPBL, NOS2, NR4A1, OSBPL8, PDE5A, PDIA6, PLEK2, PSMB5, PXMP2, RAVER1, RIOK1, RNASET2, SLA, SLC67A1, SNX10, SON, STK17B, TIMM22, TMC6, TMEM74, TPP2, TPPP3, TRHR, VWF, ZBTB16, ZBTB8B

Column: 1476-4598-12-70-S6.xlsx-c2_all_v3_1_symbols_7ARACNE_FAe-Unnamed_771
Genes (60): ACOT7, ACTR3, ANXA5, BCS1L, CCNG1, CCSER2, COASY, DNAJA1, FBXO33, FDFT1, GNPAT, HAUS5, HELZ, HEY1, HNRNPDL, HSPE1, IER5, KTN1, LAMA5, LCT, MAPK10, MEX3D, MMP20, MSX1, MTHFR, NEDD4, NELL1, NPPC, OR9Q2, PER3, PGLYRP2, PLOD3, POLR1C, POLR1G, POLR2E, PPP2R1B, PTGR3, RBP7, RETN, RGS8, RHOB, RSKR, SAMHD1, SLC6A13, SNAP47, SP2, SRD5A1, TACC3, TBCA, TOMM5, TRAPPC6B, TRIM25, TRIO, TXNRD1, TYRP1, USP18, WRN, XK, XRCC2, ZFP1

Column: 1476-4598-12-70-S6.xlsx-c2_all_v3_1_symbols_7ARACNE_FAe-Unnamed_772
Genes (58): ADIPOR2, ADPGK, AQP11, ATP6V1C1, BFAR, BLTP3B, CD1E, CHN2, CIT, COL5A2, CORO6, DPT, FOXD2, FYB2, GMFG, GNS, GOLGA3, GPR35, GRIN3A, H4C12, IARS1, IFT22, IL18, IL1R2, ING4, ITM2A, LRRC4C, NCOA1, NDUFS4, NFATC2IP, OR6A2, PDIA2, PSMD5, PSME3, PTMA, RAB6A, RPRML, RPS5, RUNX1, SDR16C5, SLC25A36, SLC29A1, SNAPC2, SNX20, SOD1, SRM, SYNGR1, TCEANC2, TRPC3, TSPAN3, TSPAN32, TYROBP, USP1, VDR, ZDHHC5, ZMIZ2, ZNF503, ZRANB2

Column: 1476-4598-12-70-S6.xlsx-c2_all_v3_1_symbols_7ARACNE_FAe-Unnamed_773
Genes (57): ACOX2, ACTRT3, AGPAT2, APOLD1, B3GALT2, CFAP97, CMTM3, DCUN1D5, EMC2, EVI2A, EXOSC10, FABP4, FICD, GALR2, GCLC, GOSR2, GSDMC, H1-2, HBB, HDLBP, KCNAB2, KCNK17, KDM4D, KIAA0753, LIMCH1, MAPKAPK3, MOB3A, MYADM, MYO5A, MYT1, NAMPT, NDUFA11, NDUFB3, NELFE, NRG3, OIP5, OR1M1, PITX2, POLR2C, PSMC2, PYGO2, RBM4B, RGS20, SERPINI2, SESTD1, SLC6A2, SNAP25, STARD7, SUPT20H, SVIP, TCF19, THAP8, TIMM17A, TMOD3, TRPC6, TXNRD1, XRCC4

Column: 1476-4598-12-70-S6.xlsx-c2_all_v3_1_symbols_7ARACNE_FAe-Unnamed_774
Genes (59): ABCC5, AGA, ANAPC16, ASIC2, ATG3, BAG5, BTAF1, C1GALT1, CAPN1, CIMAP1B, CNTN2, CXCL12, EIF4E2, ERCC3, ERGIC1, G3BP1, HNRNPH2, IFT25, IRF5, KCNJ9, MAD2L1, MAPKBP1, MAPRE3, MPLKIP, MSMB, MYO10, NCK1, NPAS1, NPFF, NRBF2, NUP88, PILRA, PLPPR1, PNRC1, PPBP, PRR5L, PRR7, PTPN1, RAB7A, RND3, RNGTT, RPS25, SCTR, SGMS1, SH3PXD2A, SHFL, SIN3A, SLCO4A1, SMARCE1, SPHK2, SPRED1, TAF9, TBX3, TET1, TSHB, WIF1, XPA, ZFHX2, ZNF397

Column: 1476-4598-12-70-S6.xlsx-c2_all_v3_1_symbols_7ARACNE_FAe-Unnamed_775
Genes (60): AP4B1, AREG, B3GALNT1, BRIX1, CBR3, CMPK1, COQ3, CPQ, CSDE1, CTBS, CTPS2, DALRD3, DPH2, DPYS, DRC12, DUSP14, ELF1, EPHA3, FASTK, FOXRED2, FZR1, G3BP2, GCFC2, HCFC1, IL17RA, KLK2, LSM1, MANF, NUP37, PDE4A, PDE8B, PEX12, PIAS4, PM20D1, RAB15, RPL18, RPL23A, RSRC1, RTKN2, SDHA, SLC25A23, SLX4IP, SRRM1, SRSF11, SRSF3, STAMBPL1, STAT6, TCF4, TFF1, TINAGL1, TRIM13, TRIM67, TRPC1, TSHR, TUBB, U2AF2, UBE2R2, UBQLN1, VCAM1, WNT4

Column: 1476-4598-12-70-S6.xlsx-c2_all_v3_1_symbols_7ARACNE_FAe-Unnamed_776
Genes (60): ADH6, AK7, BTC, C5, CCDC14, CD79A, CEP128, CFAP418, CLPTM1, CPEB2, DDX17, DGKG, DHRS3, DNAJB14, E2F1, EMX2, ESYT2, FAM174B, FDFT1, FNBP1, GTF3C5, H4C9, HIRA, IL15, LAP3, LILRB4, LPO, LRP2, MAPKAP1, MMP28, MPLKIP, MRPS23, NCBP1, NPAT, OIP5, PARP2, PARP8, PEX1, PLK4, PRKRIP1, PTPRN, QKI, RALA, RECQL4, RGS2, S1PR4, SAAL1, SGMS1, SLC26A4, SMC4, SSH1, TACSTD2, TBC1D2, TBCE, TMED8, TSPAN16, TUT7, UGDH, UTP18, ZFR

Column: 1476-4598-12-70-S6.xlsx-c2_all_v3_1_symbols_7ARACNE_FAe-Unnamed_777
Genes (58): ABCC4, ALOXE3, ALS2CL, ANKRD27, B4GALT2, BACC1, CCL23, CRIP2, CYP4F2, DHX58, DUOX2, DYNLT3, E2F4, EFNA2, ENC1, ESCO2, EXTL3, FAM174A, FANCA, GAS2, GNPDA1, HAL, HNRNPA2B1, HSBP1, HSPA5, HSPE1, MAP7, NBPF3, NDNF, NOPCHAP1, OLFM1, PDLIM1, PFDN4, PODN, PTGR2, RGS11, RXYLT1, SEMA4D, SERTAD2, SESN2, SHANK2, SMC6, SNRPD2, SOCS2, SPTLC2, SQSTM1, SWSAP1, TAOK3, TMEM134, TMEM65, TMOD2, TPRKB, TWIST1, UBA1, UNKL, WSB2, XRCC4, ZMYND8

Column: 1476-4598-12-70-S6.xlsx-c2_all_v3_1_symbols_7ARACNE_FAe-Unnamed_778
Genes (60): ADORA2B, ANKRD12, ANKRD29, ARFGEF3, ARMCX3, BAZ1B, BRCA1, C11orf24, C1QTNF4, C3orf18, C5AR1, CDC20, CDK5, CEP44, CHSY1, CNNM1, CORO1C, CPLX2, CPSF1, CXCL8, DEFB1, EFNA1, EIF3H, GGNBP2, GUK1, GXYLT2, H2AX, HEG1, HRH3, KANK1, KIAA0319L, MN1, MNS1, MRPS18C, MRPS23, MYCBP2, PIAS2, PIR, POM121, PPP4R3B, PRKCA, RASGRP2, RASSF2, RGS9, SLFN12L, SNAPC4, SPRED1, TBC1D31, TBC1D3B, TGOLN2, TNIP2, TRIM49, UBIAD1, UQCC6, VPS33B, WDR33, ZFYVE21, ZNF331, ZNF491, ZWILCH

Column: 1476-4598-12-70-S6.xlsx-c2_all_v3_1_symbols_7ARACNE_FAe-Unnamed_779
Genes (58): ABTB1, ADAM15, ARMCX1, ASPH, CBLN1, CD74, CD96, CMSS1, COPB1, DDX41, EIF3M, EIF4E, EIF4G2, ELOC, EPN1, ETFB, FAM43A, FOSL1, GALR2, GCA, GLUL, GRIA4, HAUS1, HSPA5, ITGAV, KIF26B, MAN2A2, MDM4, MEF2A, MRFAP1, MYMK, NT5DC3, OPN1MW2, OPTN, PIK3CB, PROM1, RAB11FIP4, RBMY1E, SECTM1, SH3GLB1, SHROOM1, SLC25A29, SLC68A1, SMPDL3A, SNRPC, SNX4, SP100, SPHK1, TBATA, TBC1D3C, TNPO2, ULBP3, VIP, WDR35, YRDC, YTHDF3, ZC3H12C, ZSWIM4

Column: 1476-4598-12-70-S6.xlsx-c2_all_v3_1_symbols_7ARACNE_FAe-Unnamed_780
Genes (57): ADD1, AHNAK, ARL4A, ATP7B, B3GALNT2, CIMIP2A, CLN3, COQ8A, COX8A, CRTAP, DEK, DENND11, DNAJB1, ECHS1, EIF2A, ELF2, FGF6, FZD7, GLMP, GPR161, GSTM3, HCAR3, HECTD3, HOOK2, IQCB1, LOXL4, MAFB, MAP3K13, MFF, MYT1L, NAAA, NABP1, NANOS3, NFU1, NPRL2, NUDCD1, NUDT5, NUP37, PIM1, RDH5, RGS10, RPS26, RSPO3, SLC1A5, SLC32A1, SNRPC, SOCS1, SRI, STMN1, SYNE3, TBC1D3H, TRPC5, UBXN4, USP36, USP39, YIPF7, ZSCAN32

Column: 1476-4598-12-70-S6.xlsx-c2_all_v3_1_symbols_7ARACNE_FAe-Unnamed_781
Genes (56): ACYP2, AMOTL2, ANAPC13, ARFGAP2, CAB39, CAB39L, CCDC9, CCK, CNKSR3, COX7C, CRY2, DYNC2H1, ETS1, EVA1B, FADS3, FBXO25, FOXN2, GPD1, GTF3C4, HES5, ISOC2, KCNJ12, MAGOH, MTF2, MYO5B, NAA15, NPEPL1, OR4F29, PSMD10, RHPN1, RLN3, ROCK2, SERPINA10, SIX6, SLC25A30, SNX31, SP2, STC2, SYNGR2, TBC1D1, TBC1D3G, THUMPD2, TIFAB, TIMP3, TMEM170B, TNPO3, TRIM32, TRMO, TUBE1, TXNDC16, UBC, UTP11, VAMP2, VAV3, ZIC1, ZSCAN12

Column: 1476-4598-12-70-S6.xlsx-c2_all_v3_1_symbols_7ARACNE_FAe-Unnamed_782
Genes (54): APAF1, ARHGAP15, ARMH1, CCKAR, CLEC2D, DDIT4, DGKA, DKC1, DMRT1, EBI3, EFNA4, FPGS, GGCT, GLT8D1, HEXD, HMGB3, IGFBP3, IL27RA, KIF27, KRT34, LRRFIP1, MAPK1IP1L, MAU2, MCM7, MED7, MRPS18B, NAA50, NLRX1, NRARP, P2RY6, PAIP2B, PANK3, PKP4, PPP1R8, PPT1, RAB42, RAB9A, RNH1, SAFB2, SCOC, SEC22C, SEMA5A, SOX9, SPOUT1, SPRED2, STX16, SV2B, TAB1, TCF3, TMED4, TSNAX, UMPS, ZNF138, ZNF516

Column: 1476-4598-12-70-S6.xlsx-c2_all_v3_1_symbols_7ARACNE_FAe-Unnamed_783
Genes (55): ABHD3, ADAMTS13, AGFG1, AHCYL1, AKAP1, ARL4D, ASB13, BRINP2, CAMK2B, CCKBR, CDH22, CYTH1, EBAG9, EFEMP1, EIF1B, EIF3CL, EIF4H, ERLIN1, FANCA, FKBP1A, FOXC1, FOXF1, GABRA2, GASK1B, GNAI1, HPS1, KDM4B, KLF6, KRT222, LSM6, MAP9, MBD2, MXRA7, MYL6B, NKTR, NPTX1, OR10A6, PAM, PFKP, PHF19, PIPOX, PLAAT1, POLD4, POLR1G, PRDX1, PTPN1, RRM2, SEPSECS, SERPINE2, SLC4A3, TBPL1, TNS4, UCK2, YPEL5, ZFYVE21
